Paper: PMC10602966
Source: Rummagene, which extracts columns of genes from supplementary tables. Genes are given as human symbols even where the study used another organism, and not in the table's order.

Column: 439_2023_2592_MOESM2_ESM.xlsx-Sheet1-Gene
Caption: Supplementary file2 (XLSX 25 KB)
Genes (41): ACVRL1 APOB BRCA1 BRCA2 CACNA1S DSC2 DSG2 DSP ENG FBN1 FLNC KCNH2 KCNQ1 LDLR LMNA MLH1 MSH2 MSH6 MYBPC3 MYH11 MYH7 MYL3 NF2 OTC PALB2 PKP2 PMS2 PTEN RET RYR1 SCN5A SDHC SDHD SMAD3 SMAD4 TGFBR2 TNNI3 TNNT2 TSC1 TSC2 TTN

Column: 439_2023_Article_2592.nxml--Gene
Caption: Among the 7472 study participants, 280 individuals carried 298 P/LP variants (**1**)  Pathogenic/likely pathogenic variants identified in five or more participants among the study participantsTTNMYL3TNNT2RYR1TNNI3BRCA2BRCA1KCNH2
Genes (8): BRCA1 BRCA2 KCNH2 MYL3 RYR1 TNNI3 TNNT2 TTN
